Paper: PMC9687048
Source: Rummagene, which extracts columns of genes from supplementary tables. Genes are given as human symbols even where the study used another organism, and not in the table's order.

Column: animals-12-03147.pdf-2-Gene
Genes (11): SOD2, TIMP3, VIM, FFAR2, TXNDC5, EFEMP1, MMP2, SOD1, COL6A1, RCN2, COL6A2
